Paper: PMC12324166
Source: Rummagene, which extracts columns of genes from supplementary tables. Genes are given as human symbols even where the study used another organism, and not in the table's order.

Column: fimmu-16-1640054.nxml-Table_1-Description; Table4.xlsx-Sheet1-Unnamed_1
Genes (12): SDHA, MMP14, RTCB, ENO1, PRDX6, HSPA4, PSMB3, VDAC1, PRPF19, PTBP1, PF4, ANP32A

Column: fimmu-16-1640054.nxml-Table_2-Protein; Table5.xlsx-Sheet1-Table_2_Verification_assay_for_specific_autoantibodies; Table11.xlsx-Sheet1-Recombinant_proteins
Genes (12): PTBP2, HSPA4, SDHA, VDAC1, PRPF19, ENO1, PSMB3, MMP14, PF4, PRDX6, RTCB, ANP32A

Column: Table12.xlsx-Sheet1-Unpaired_t-test
Genes (5): ENO1, PRDX6, MMP14, HSPA4, PRPF19
